Source: Rummagene, which extracts columns of genes from supplementary tables. Genes are given as human symbols even where the study used another organism, and not in the table's order.

Genes (33): ACTN4, ATP6V0A4, ATP6V1B1, CA2, CLCN5, COL4A3, COL4A4, COL4A5, COQ8B, DNAJB11, EYA1, FGF23, FN1, FOXI1, HNF1B, INF2, LMX1B, NPHS1, NPHS2, OCRL, PAX2, PHEX, PKHD1, REN, SEC61A1, SLC12A3, SLC22A12, SLC4A1, SLC4A4, TRPC6, UMOD, WDR72, WT1
Column: Table1.docx-0-Gene_Symbol; Table2.docx-0-Gene_Symbol

Paper: PMC12277192
